Paper: PMC11782299
Gene lists read by software from the paper's tables and supplementary files (Rummagene). Names were converted to human gene symbols, whatever the organism studied; row order is not kept.

Column: 428_2025_Article_4029.nxml-Table_1-Genes_chromosomal_alterations
Genes (12): MEN1 ALK BAP1 VHL RET SMARCB1 SMARCA4 DICER1 WT1 FH NF1 APC
